Paper: PMC4180099 (part 2 of 3)
Gene lists read by software from the paper's tables and supplementary files (Rummagene). Names were converted to human gene symbols, whatever the organism studied; row order is not kept.

Column: NIHMS566180-supplement-Supp_Table8.xlsx-Dengjel_Table1_Comparison_5B-Unnamed_0
Caption: proteins from their final combined data set (SQSTM1 and GABARAPL2) (Extended Data Fig. 5, **Supplementary Table 8**)
Genes (96): PSMA3 CSTB LASP1 ANXA4 G6PD COPZ1 PFN1 ENO1 PHGDH PSMA7 ARCN1 HSP90AA1 ATIC CCT2 GGCT PSMB5 STIP1 MAP1LC3B2 PPIA MIF PNP FKBP4 UBA1 GSR AARS1 TPI1 CCT8 PSMB4 RACK1 RPSA HSPB1 ZNRF2 TUBB TXN EEF2 HPRT1 TUBB4B LGALS3 RHEB YWHAZ SQSTM1 PRDX2 HSP90AB1 PSMA6 PCBP1 CFL1 ANXA5 TXNRD1 PSMB1 FASN PAFAH1B3 CAPNS1 ARF1 DSTN PRDX6 YWHAB GABARAPL2 ASS1 PSME2 TPD52L2 PSMB7 CPNE3 BLVRB EEF1G UBE2N PSMB6 PSME1 PFN2 PSMB2 GDI2 S100A13 PEBP1 PSMB3 CCT5 CACYBP WARS1 CAP1 PRDX1 GPI NPEPPS MDH1 PKM SH3BGRL RPS21 CHMP6 PSMA2 VPS35 PGD S100A11 PSMA5 FBP1 PPP3CA CRABP2 PSMC6 MEAK7 SRM

Column: NIHMS566180-supplement-Supp_Table8.xlsx-Dengjel_ConcamaycinA_Comparison-Unnamed_0
Caption: proteins from their final combined data set (SQSTM1 and GABARAPL2) (Extended Data Fig. 5, **Supplementary Table 8**)
Genes (235): KRT19 PFN1 PRKAR1A OSTF1 PDXDC1 NAP1L1 PSMB7 PRDX2 NAPG S100A11 PSMB5 PHGDH TUBA1C PGK1 TPRG1L PCMT1 GFPT1 S100A13 AKR7A2 PSMA6 EIF5 XPO1 EIF2S1 TNPO2 GNS CAP1 HMGCS1 CAPZA2 PYCR3 ATP6V1A RPS12 CFL1 LDHA LAMP1 PSMA5 ZNRF2 UBE2N DSTN MAP1LC3B2 TXN ARF1 PAIP1 G6PD APRT TBCA CTSA GAPDH PAICS YWHAH IRGQ VPS35 CAD PPP3CA GDI2 MDH1 VCL ANXA5 PSMD9 MREG ARPC5 GBA1 PFDN1 CPNE3 STMN1 LASP1 NAPA CCT3 QSOX1 TPD52L2 FASN CCZ1B PRMT5 CCT4 DNAJB1 NBR1 TPM4 CHMP6 TAX1BP1 SRM VPS4A TUBA1B PPA1 PYGB DNPEP PSMB2 GPI VTA1 PKM STIP1 TUBB4B TXNDC17 ATIC HSPH1 ME1 LGALS3 ARCN1 EEF1G PSMA2 PCBP1 NPEPPS PFN2 YWHAB PFKL YWHAQ PSMD3 PSMA3 UGP2 CCT8 PSMB1 LAMTOR3 KARS1 DDB1 CRABP2 BLOC1S1 PFKP IPO7 PAFAH1B3 ATP6V1G1 PRDX6 TUBB CAND1 HSPA4 SCARB2 TARS1 COPS4 RPSA IMPDH2 DDAH2 IARS1 RPS27A EEA1 CAT RHEB PSMD11 TWF1 HSPB1 NAGLU RPS21 EEF1B2 COMT BLVRB CTPS1 TCP1 HPRT1 TXNRD1 FKBP4 MIF COPZ1 RARS1 FLNA PSMB3 CACYBP UBA1 PRKACA CCT5 LAMTOR2 HSP90AA1 ACLY ARF4 NCOA4 ENO1 YWHAZ MEAK7 CFL2 NME1 CCT6A CNDP2 FTH1 CAPNS1 PSMD6 FBP1 PSME2 PSMB6 LCP1 SCYL1 SQSTM1 MAN2B1 CSTB FUCA2 ANXA4 EEF2 EIF3I HINT1 GABARAPL2 PGD ASS1 PSMC3 COPB2 YARS1 TPI1 RACK1 YWHAE PSME1 IDE CALCOCO2 LAMTOR5 PSMD14 DNAAF4 ATP6V1B2 PSMB4 USP14 CORO1B PPIA ELOB PSMD8 SNX6 AARS1 DARS1 CCT2 PSMD2 PSMD5 SH3BGRL PNP LAMP2 PEDS1 FTL CTPS2 SAR1A HSP90AB1 PRDX1 RUVBL1 OLA1 UBE2V1 WARS1 PSMA7 RUVBL2 PEBP1 CDC37 KPNB1 PSMC6 SELENBP1 GSR PPT1 GLB1 GGCT

Column: NIHMS566180-supplement-Supp_Table8.xlsx-Dengjel_Rapamycin_Comparison-Unnamed_0
Caption: proteins from their final combined data set (SQSTM1 and GABARAPL2) (Extended Data Fig. 5, **Supplementary Table 8**)
Genes (351): CACYBP EIF4A1 PDIA3 APRT PSMB1 CCT8 AIF1L UBE2N DPP7 PEDS1 CSTB GMPR2 ALCAM PFDN6 LASP1 TPD52L2 ACP2 CAB39 PLD3 PAFAH1B3 ABHD17C BLVRB CD55 IMPDH2 SCPEP1 DSTN PCNA NAGA PRDX1 PCYOX1 LGALS3 IFITM3 PRKCSH FKBP4 YWHAZ EIF2S3 CAT TAGLN2 SLC44A2 IGFBP2 PSMA3 GNG7 LRATD2 MYO5A JTB EIF6 GFPT1 GIPC1 SCRIB ACP1 FLNA EEF1D SRM PARVA SIAE PSMB2 PSMA4 CCT6A PHPT1 RNASET2 SQSTM1 HSPA1B PSMA6 ARHGDIA RPS27A DPP3 CRABP2 PEBP1 CAPZA2 DDT EPB41L2 IDH1 SAR1A SLC39A10 RPS3 SERPINB1 AHCY HINT3 GALNS PSMC2 PLBD1 RACK1 CAPNS1 AP1M1 LAMP2 TUBB4B SH3BGRL3 RPSA PRKACA CTNND1 ADAM9 ANXA5 SERPINA3 RABIF P4HB CTBS ZNRF2 PDIA4 NT5E GDI2 PSMB6 GMFB CD276 CTSD PPT1 NME1 MYOF ASS1 RPS21 NPC2 NPEPPS S100A13 CFL1 CCT4 PTGFRN PLBD2 DYNLRB1 PPP3CA DNPEP HRAS GLA PARK7 STMN1 YARS1 TXN NAA50 SELENBP1 SLC31A1 PCBP1 DDAH2 PHGDH ATRN IRGQ GNPNAT1 GPX3 ATIC CLTA PAFAH1B2 PPIA NAPG KDELR3 PRKAR1A ARF5 CFL2 SFN S100A11 LAPTM4A ARCN1 SOD1 GAA PDCD5 CYRIB UGDH PRPS1 OLA1 PPA1 GGCT B2M TXNDC17 FUCA2 AIDA RPS8 TFG PGD RAB3D COPB2 PLPP2 MCTS1 PTGES3 PSMB5 MAN2B1 GOT1 SPINT1 GNG10 TAX1BP1 SGSH SLC39A6 GRB2 EHD1 CCT2 NUTF2 AARS1 PKM GSR MDH1 DNASE2 VGF CTSC GABARAPL2 ERH GLIPR2 GLB1 YWHAB NUDC MTPN SLC38A2 EPB41 HSP90AA1 ARF3 CCPG1 PSMB7 HPCAL1 FBP1 FTL UBE2V1 HSP90B1 G6PD IFI30 PSME1 ANXA4 PSME2 CDCA3 FERMT2 PFN2 NQO1 PSMA7 FKBP1A VPS37B GPI SYNGR2 TPI1 SPR PRDX6 CTSL PDCD6 SERINC1 DNAAF4 TM9SF3 GNPDA1 CAP1 UBA1 HEXB PSMA1 CTSA FTH1 GDF15 ME1 CREG1 ANXA6 NACA PSMB4 TWF1 CHMP6 MEAK7 SERPINB6 NPM1 TUBB S100A10 PSAP ARF1 QPRT RHOG GUSB SRSF7 PSMC5 HSPA8 PTPRJ RAD23B CDH1 ASAH1 TXNL1 NAPA GGH TRMT112 SH3BGRL PSMD8 TSN RHEB GBA1 THBS1 CCT5 TARS1 PEF1 TSPAN6 ACTB RPL3 GSTO1 DNAJC5 CPNE3 ENO1 TKT ANXA2 LCN2 WDR77 PSMA2 MARCKSL1 PFDN5 BASP1 MIF CTSB SYPL1 SDCBP CDC42 TPP1 EPHB4 TAX1BP3 CD99 PNP PSMA5 PSMC6 GDI1 TUBA1B EEF1G ANXA11 PODXL PPP3R1 DBI VCP COPZ1 PDIA6 WARS1 EEF2 TXNRD1 MAP1LC3B2 PFDN1 GAPDH UBL3 TALDO1 NAGLU HSPB1 GNS STIP1 HPRT1 TPT1 NUDT5 PFN1 PRDX2 FUCA1 BLMH HLA-A NEU1 HSP90AB1 ARFIP2 CD47 HEXA CSRP1 NCAM2 EPDR1 AGA MPZL2 MTHFD1 APP ALDH9A1 WDR1 PSMB3 FASN ANXA7 PRCP PRMT5 SNX3 GM2A

Column: NIHMS566180-supplement-Supp_Table8.xlsx-Dengjel_Starvation_Comparison-Unnamed_0
Caption: proteins from their final combined data set (SQSTM1 and GABARAPL2) (Extended Data Fig. 5, **Supplementary Table 8**)
Genes (427): VTA1 CDC42 EEF1A1 PIN1 HSPB1 SUB1 GABARAPL2 ZNRF2 PSMB4 EFR3A CLU RAP1A PPP2R5E YWHAZ HSP90AB1 CAPZB PSMA1 PSME2 TPBG RHOG CNP MYO5C ST14 COPS8 NIBAN1 TAOK1 RACK1 PPIA RPS21 TPD52L1 RALB MBLAC2 HINT3 STXBP2 PTGES3 CASK S100A11 JUP CALM3 GSTM3 MTPN RPS12 BASP1 HSPA1A ICAM1 VASP TXN PSMA7 CD47 RP2 MON2 PRDX5 SRGAP2 PABPC1 NAA50 SLC16A1 OLA1 MYOF L1CAM CLIC1 FKBP4 CD99 SLC26A2 NPTN PI4KA ITGA3 PFN2 BST2 MAP1LC3B2 MYO1D FLOT2 NAP1L1 PDAP1 RIC8A CAPN1 LGALS3 TRMT112 CCT2 CHST14 VCP CLTA CYRIB PSMB2 PSMA6 CD276 DYNLL1 UBA1 PTGFRN ELOC RRAGC TPD52L2 FBP1 ATP8B1 CLTC ZC3HAV1 FAM177A1 EIF4A1 HLA-A CAPZA1 RRAS GUCD1 PEBP1 C1orf21 SERPINB6 EPCAM KRT8 CCT8 NCAM2 IPO4 TKT GPI PSMC1 PHGDH WASHC5 WARS1 RAB27A HSPA4 TLN2 RHOB PTPRA PDIA6 TGM1 NT5E PRKCD RRAS2 ITGAV WDR77 PSMD13 BSPRY MEAK7 SPTAN1 CELSR2 MIF PSMA3 TXNIP GRB2 PSMA5 SFT2D2 SLC1A4 PPP3CA PDLIM1 YES1 DDX39B S100A14 GYG1 COMT PSMA4 HTATIP2 PTP4A2 RHOC FASN PRDX6 MYL12B LRRC57 VPS13A CFL1 GSR CRABP2 TPI1 HUWE1 PSMB1 PROM2 NUTF2 SRM PCBP2 YWHAH RAB8B RAC1 HPCAL1 GNAI2 BZW1 ENSA SLC44A1 PEF1 PDCD6 GSTO1 KRAS CORO1B HSPH1 PCNA RAB27B RAP1B SRSF7 PRDX1 S100A13 PLPP2 GNB2 TRAPPC2L EXOC7 SKP1 PSMA2 DSG2 NIBAN2 SEC31A TM9SF1 PSMD7 MDH1 TUBA1B RAB35 PFN1 SEC13 S100A16 YWHAB PFKP PPP2CA PHLDA3 DAAM1 NPEPPS CD82 RAP2B PDZD11 SLC44A2 SYNGR2 GOLPH3 TPM1 CHMP6 PAFAH1B3 MYO1C YWHAG PPP2R1A BRK1 NRP1 TACSTD2 MYADM GNB1 NECTIN2 RPSA TAGLN2 PLXNA1 EEF1D NME1 KRT19 CSNK2B VAMP5 GNAS ITGA2 SCAMP4 TRPM4 GSN NINJ1 PARK7 SNAP23 RAN EEF1E1 SLC1A5 F11R KRT18 PSMB7 EEF2 FAM234A EIF3I DSTN CSTB UBA52 ULBP2 EIF1AX PPP1CA CD9 STX4 PSMD3 PTPRG GNG10 CD36 GGCT PKP4 NME2 GNAI3 YWHAE SQSTM1 EXOC6B EIF3F CCNYL1 VCL HRAS SET TNPO2 GCA NPM1 ENO1 BSG CMTM6 CSE1L CCDC124 RALA HSPA8 SNX3 LASP1 SLC12A2 PRDX2 RAB25 PODXL YWHAQ MYO6 CDH1 TCP1 ERH DHX15 CNNM4 BLVRB SLC3A2 TAX1BP3 NRAS COPZ1 CACYBP SNX6 PTPRF PAFAH1B2 RAB3D ITGB5 IDH1 GOLGA7 RFTN1 TPM3 PSMD6 SNTB2 RAB11B LGALS8 TBCA NUDT5 RAP2C SMPDL3B GNB4 CYFIP2 IPO7 CCT5 KIDINS220 FLOT1 GNG12 EIF3B PDCD6IP HPRT1 PSMB6 LRATD2 PTP4A1 PKM PSMB5 CA12 TXNRD1 CD44 SCRIB STXBP3 PNP PCBP1 IARS1 DYNLRB1 GIPC1 RIDA WASHC4 UBE2N LIN7A EIF3E CTNND1 RHOA NARS1 SFN EIF1 BID ENPP1 ISOC1 HSP90AA1 RHEB BCAM GNA13 CTNNA1 GDI2 CAND1 CELSR1 S100A10 DBI SLC7A5 PAICS G6PD GNG5 MYO1B CLIC4 PSMB3 PSMC6 GNA11 CD55 EPB41L2 SRP14 SRI GMPR2 GNPNAT1 CORO1C CLDN7 C12orf57 IGSF3 PTPRJ PSME1 PSMD5 SH3BGRL MPZL1 CD59 PGK1 TPM4 UBL3 SLC29A1 LIN7C STIP1 CPNE3 EIF2S1 CSRP1 FLNB SIGIRR SDC1 LRRC1 CALM2 EEF1G DNAAF10 TUBB DNASE1L1 ATP9A NACA TPT1 TUBB4B DLG3 CD81 PGD CTNNB1 EIF5A EPHB3 PSMD11 SUSD2 NAA15 SPTBN2 CAPNS1

Column: NIHMS566180-supplement-Supp_Table_2.xlsx-Supplementary_Table_2-Unnamed_1
Caption: highly and consistently enriched autophagosomal proteins was NCOA4 (nuclear receptor coactivator 4) (Fig. 1e, **Supplementary Tables 2**)
Genes (2234): STIMATE TUBA1C ESYT1 PRPS1 RPS10 FUNDC2 SLC12A6 PKP4 PIGS TVP23B ATP6AP2 NDUFB1 GSPT1 HACD3 UTRN TOMM20 ARFGAP1 MREG GALNS DECR2 PYGB SLC6A6 CP AFAP1L2 TMX1 ZDHHC13 NF2 TMEM184C MAN1A1 USO1 C1QBP CYB561A3 GOLM2 GULP1 AGFG1 PPP1R18 ETF1 PIGT RAB23 DBNL FAM3C SDF2 GALNT1 ORMDL2 RPS25 COPB2 BASP1 DNAJC3 CKAP4 EXOC2 HNRNPDL TMEM38B ST3GAL2 MAGT1 PDHX GNAI2 YIPF3 DYNC1LI2 RPL7A PTGES2 CCM2 AK3 MYO6 VMP1 YWHAG PDHB CTDSP1 PSMA1 NDC1 SOD1 NRAS MRPS15 ATP5F1C PSMA5 SLC39A3 LSS NIBAN2 TNFAIP2 MRPS18B B3GLCT CAND1 ALDOA VPS26A RUVBL2 PTPRJ SFXN1 GUSB ABHD10 CCDC47 NUCB1 MGAT5 MRPS5 PANX1 TGFBI MYDGF SMC3 APOO ATIC CCDC126 RHEB TMED9 EOGT COL11A1 PNPLA6 MRPL49 COXFA4L3 DIP2B L1CAM ERMP1 COX5A DDX17 LYN GNAI3 NDUFS2 PSMD1 TAGLN2 ETFA ACAD9 NNT CSNK1A1 TALDO1 UGCG ZC3HAV1 PFDN4 ELOC CCT3 PSMB7 CUX1 PTPN14 JAG1 ANO6 TPP1 HNRNPA1 SNX27 PTBP1 KARS1 FUT4 RPL7 YES1 CSE1L CLIP1 PAK2 ACOX1 OSBPL8 PSMC3 COPE NDST1 GNG5 MED29 KTN1 CLPTM1L P4HA1 TAOK2 H2AZ1 ASAH1 VAPB EDIL3 PSMC2 XPNPEP1 PPIH RPL26 TNC GBF1 CD109 CDK5RAP3 VAMP4 PRKCI TP53BP2 PDIA6 TUBB3 MON1B NDUFAB1 SLC35E1 COPA HDLBP GLUD1 EXOC5 CCT4 SRP72 RPL3 MRPS23 RAB34 SLC25A1 UACA SPTAN1 COMMD10 TMT1B CLTB CLCN7 TMEM106B MIA3 NENF SEPTIN7 UBE2Z RPL14 ALPG MERTK OAT GRPEL1 ARHGEF2 EIF3E SPRY1 ANXA2 STX2 B4GALT7 EPHA2 MOSPD2 GDI2 ALDH4A1 HYOU1 RAB8A FKBP8 EFNB2 ADGRG6 TNS3 SLC9A7 GLCE SLC16A1 RHOG GLB1 MRPS24 ATP13A3 ERP44 MRPS10 LRRC57 GNAO1 SLC35F2 CLCN5 MYH9 ARHGAP1 NDUFA12 STX18 RAB3GAP2 SPRYD4 PPA2 RER1 PPP2R1A SIL1 LDHB ATP2B4 CERS6 ABCD3 NUCB2 TMEM70 NF1 RPN2 CYB5B PDCD6 WASHC5 ATP2C1 SLC39A7 SEC24C PPP1R9B ADSL HSD17B4 ATP6V1H RPS28 DNAJC9 B4GALT1 SFN COX4I1 ALB UBE2G2 FLOT1 HEXA MXRA7 NDUFS3 PLSCR1 TMX3 RAB2A PSMA4 TBL2 TMED1 PDCL3 MYCBP AGA ANXA6 YWHAQ SCCPDH EPCAM EEPD1 CD47 LGALS8 MSMO1 PLOD3 TXNDC5 TAP2 FITM2 DENR ATP11C B3GAT3 APP RPL30 RALA NHERF1 HMGB1 COX6C SLIT3 RAB3D WDR45B SEC62 TIMM17B SUCLG1 AP3B1 LSR DST EFHD2 PPIB RAB9A GRB2 CCN1 SCD ATP6V0D1 CNPY3 MYL12B SLC29A1 LAMA4 ACTN4 LDHA TCP1 S100A4 KCNMA1 SIDT2 TRMT10C LYPLA1 ABCE1 TNFRSF10B STIP1 PSMB1 ERAP2 OSBPL9 ATP6V0C SLC1A4 TMED7 PTPN1 IFI30 LAP3 TUBB CCDC134 SEL1L SAYSD1 PLPP1 PDCD6IP EEF1A2 NDUFB6 DSC2 CHSY1 SLC30A6 RBMX MRPL28 EIF3J COMMD3 VPS45 SNX17 TPM1 HDHD5 CLPP UBA1 HTATIP2 FKBP14 SCRIB CAPZB COL18A1 PFN2 SDC2 CLTC CAT ERAL1 ARRDC3 NUDC TOMM34 TMEM205 HUWE1 VDAC3 PFDN5 FIS1 VPS13C PNPT1 GLB1L2 FKBP9 ACSL4 SORL1 MTPN STX8 FKBP4 MEAK7 PSMD11 ATP2A2 TGOLN2 CSTB GALNT10 CLU ELOVL2 GSS AIDA SDC4 MCCC1 STX7 RELL1 PAFAH1B2 EIF3H LRRC8C TXNDC17 REEP5 LMNB1 LIPA XRCC5 DYNC1H1 HMGCR EPRS1 HBA1 PITPNB TMEM237 ANK1 SPTBN1 GMFB RAB1A CISD2 CLPTM1 PRDX3 LASP1 DERL2 RAB27B PSMD7 IDH3G PFN1 TMEM185A TRPA1 CSGALNACT2 IDH3A SEPTIN6 EIF3I DCTN2 ASPH MYO7A RINT1 CCDC22 MACROH2A1 POLDIP2 PLGRKT PLS3 RAB22A HSPH1 CDCA3 STK11IP PYCARD ITGB1 ITPRIP EPB41L5 ST3GAL1 CD9 CARHSP1 SLC9A1 TMEM248 EXOC7 ZC3HAV1L ROR1 LACTB2 BCAT2 GOLGA5 ARL1 EMC1 IL13RA1 SEC61G SLC38A9 DNAJC10 NAP1L1 B4GALT4 NLN NDUFS1 ACADVL SYT1 UGDH SACM1L EEF1G GPC4 GOLGB1 EIF4G1 GNPTG CTSV SNTB2 HSPA13 PLEC TMEM87B ADAM10 PCDH1 DARS2 SERP2 LRP5 CNN2 SLC4A7 DKK3 REEP3 MARCKS TECR RPL35A FRMD6 PSAP CMTM6 EPS8 MGAT2 PRKACA EIF4A1 SLC20A1 HFE SRM ARPC3 CLN5 GPRC5A EIF3L UAP1 CXADR TIMMDC1 EREG SAMM50 STEAP3 TKT RACK1 RPL17 TNPO1 SRPRA ARL6IP5 RAB32 RABAC1 PTGES3 CBX4 ACOT2 PSMD6 TMEM222 TTC17 PTPN2 ARPC5L TNFRSF10A IPO7 CREG1 TNFRSF21 FKBP3 EXTL3 LSG1 CD82 IARS1 TOR1AIP2 ADH5 MPDU1 GLA EPDR1 DNAJB1 NAGA CYP20A1 RPS3 NDUFA7 NPC2 ARF3 TFPI PKD2 PUS1 RPL35 ERAP1 TYW1 COLGALT1 PDIA3 GOPC CCT5 SLC30A1 MAPK1 BCAP31 LPCAT2 BMERB1 ABCC3 MRPS35 PI4K2B ERLIN2 AP1G1 RPS24 FAM219A AMIGO2 CFL1 PRXL2A YBX1 CALCOCO1 DPM1 SUSD2 DUT TBC1D10A RPS7 RPL29 QSOX2 SQSTM1 SRP54 PRKAR1A GRINA DLAT KPNA3 UFM1 SLC7A1 TMEM51 CDH1 APOOL SMC4 EXOC6 SPG21 EHBP1 EIF3B RAB2B PHLDA1 SERBP1 TRIM25 CD2AP SPCS3 HACL2 LLGL2 AHCY PGRMC2 DDB1 GNE MRPL20 DNAJC19 ATP2B3 PRKCD FAM3A TIMM10 PHB2 ARL8A NIPSNAP1 SNX3 PCBP1 ENO1 OCIAD1 TM7SF3 PPIC GSTM3 MCAM RAB35 RPL8 NCOA4 EPHB2 PKM EMB PSMC6 CYB5R1 EIF2S1 MT-ATP6 GAPDH SQLE ATP5IF1 CHCHD6 FAM234A TSPAN4 RAP2C SLC25A13 MRPS2 ACTN2 COMMD6 C5orf15 ABCC5 RRBP1 SCO1 AP2S1 SLMAP TSG101 P4HA2 LBR ABCC1 INPP5A CRIP1 OSMR RAN SIAE DISP2 SUMF2 ECHS1 LGALS1 DARS1 LCLAT1 FH ABCC4 NACA MCU CSNK1G3 IPO9 ATP5PO PDIA4 CORO1C ROCK2 CCNYL1 DHRS7 PHB1 MYO1B ARFRP1 APEX1 FUCA2 DNAJC5 TXN MAPRE1 STMN3 SCARB1 OS9 CTNND1 RPL34 SPAG9 RANBP1 CLSTN1 DTYMK RNF19A MRPL45 PRKDC RTN1 MYO10 ATP5F1A CD63 SIPA1 TNFRSF10D HSP90AB1 SPRYD7 ACTA2 DSP ACADM MMP2 STMN2 PAK4 FAHD1 GPX7 NDUFV1 FN3KRP STOM NECTIN2 GNB1 EEA1 TPM2 HARS2 STT3B ANXA4 PPFIA1 AP2M1 CYB5A RUVBL1 MRPL15 AP2B1 SPARC TRIP10 PIP5K1A HIBADH TMEM245 ATP6V1C1 ITGB3 EPHB4 SFT2D3 SNAP23 MICOS13 SRGN MRPL1 RAB5C CCNB1 EMC8 NDUFB11 ERP29 BAIAP2 PGAM5 ATL3 RAB18 GNB3 APLP2 PACSIN2 SLC7A5 UQCRC2 CEACAM1 CPQ ATL2 CTSH COX7A2 RPS6 RPS17 CCL2 CYRIB GALC HINT2 CHMP5 CRIP2 RTCB AP3M1 EXOC3 ERGIC3 COXFA4 B3GALNT1 MAT2A UQCRC1 NAMPT LRRC8A JAM3 STMN1 SSR1 SLC25A11 KRAS STAT1 TOMM7 CDC50A ALG2 SMPD1 ELMOD2 GATD3 NUCLEOLIN RPL10A MRPL39 STRAP EIF5 MAN2A1 SLCO4A1 SYNJ2BP HGS DCTN1 CSNK2A1 FAS LMAN2 GPC1 VDAC2 ATP1B1 NDUFAF2 LNPEP ACOT9 MGAT1 MARCKSL1 S100A6 RPS11 MESD TMEM59 COTL1 ST3GAL4 VMA12 AFG3L2 AKAP11 COX5B AIFM1 PTMS EIF4E SRSF3 PMM2 ATP11B HADH RAB6A NDST2 MAN1A2 TRIO HEG1 PSMD3 MYO18A HLA-A SEC61A1 CNP F5 HPRT1 EBP ETFB CD276 GDI1 SCFD1 LDAH CAB39 SLC66A2 P3H2 SIRT5 LRP1 SNX8 GCN1 UBIAD1 PSMC1 TOLLIP TPT1 DNAJC13 DDX3X SRI TMEM87A EBAG9 ATP5PF SUCLG2 SLK ABLIM1 CRABP2 DNAJB12 PIGG HSD17B11 SRPRB TMEM67 ATP1A1 RAB6B DNM1L S100A9 PRKCSH TBCA ATP5PB TPI1 MRPS9 ARHGDIA BCAP29 MIX23 SEC63 PLA2G15 PYCR1 ICAM1 YWHAZ CANX CDC42SE2 ATP5PD CALU SPRY4 SLC35A1 SDCBP PSMC5 FAM162A SLIRP CALCOCO2 TUFM PFDN6 ERGIC2 CANT1 RNF149 RPS19 SLC25A3 RDH14 AHNAK2 LXN WBP2 CD40 NRP1 ITM2B ESYT2 RPS2 REXO2 TNIP1 FCGRT PMPCB CAD CEND1 CD59 KIF5B KPNA2 DDRGK1 CIAPIN1 NGRN PRKCA LGR4 LETM1 BTF3 SNAP29 CYP51A1 NPM1 FSCN1 CERS2 ADSS2 VPS35L MRPS22 SCRN1 TMEM126B KRTCAP2 ST13 RAB1B HNRNPU RPL5 CHMP2B SVIP SLC15A4 PDHA1 CTNNAL1 CLCN3 RAP2B MRPL10 SEMA3C LRRC59 EPS15 TOM1L2 HPCAL1 WDR48 CSNK2B ANO10 FLVCR1 STK26 PLBD2 NAPG PTPN23 ARCN1 RAB8B OPA1 AKT2 EIF3D ATP6V1G1 STOML2 MTX2 CHMP4B DSTN CAVIN1 MRPL47 EEF1B2 TIMCC HNRNPA2B1 PTPRK CTSD PSME2 RPL31 ITGB1BP1 ARF4 DNAJB11 SLC9A6 EXTL2 SLC39A6 MRPL50 PSMD2 AHCYL1 OCLN IMMT RPS13 CHCHD4 PAM TXNDC12 TPST1 SUCO HMGB3 TMEM120A ERGIC1 FKRP TMF1 CHST11 LRRFIP1 LGMN GOLM1 EHD2 TPD52L2 ENPP1 GALNT11 SAR1A FYCO1 ARRB1 AGRN SLC1A5 BNIP1 CYCS HSD17B12 NDUFS4 VARS1 SLC12A4 PEX14 DDOST PPFIBP1 FMNL2 DBN1 TMEM41B CPT1A GNAQ TRPV2 RPL13 ATP13A2 APOL2 AHNAK ACTB TMED2 NCLN TOMM40 SPCS1 EMC2 UGP2 EMD PRAF2 KIDINS220 CNPY4 GART YIPF4 ARPC1B ATP7A H1-4 ARPC2 PIEZO1 DNAJC25 DDX1 ANTXR1 VPS26C ALG5 CTSL CUL5 CAV1 STIM1 PI4KA NPC1 CLDN1 GORASP2 DHX30 MVP CSGALNACT1 SBDS HM13 KRIT1 MOSPD1 RPSA LAMP1 LONP1 ABCA3 MFGE8 HSPE1 EIF4G2 MAVS MBOAT7 TPD52 RCN1 GNA11 KLC1 MRPL3 MT-ND5 CHST3 WFS1 RNASET2 ALDH1A3 PTRH2 CRIM1 YWHAH NBR1 IFITM3 PARD6B DLG1 MRPL37 SEC23B SDHB SGPL1 PRDX6 OPTN TPRG1L DAG1 CD99L2 RDX SLC26A2 SCYL1 OGFOD3 SOAT1 TGFBR2 TIMM44 PLIN3 MMUT F2RL1 ROBO1 MPDZ FDXR CPVL CD164 S100A10 VCP TSPAN14 ACSL3 GABARAPL2 VKORC1L1 GALNT7 IDI1 BPNT2 DAGLB SELENOT ITPR3 SHMT2 IDH1 TMEM230 NDUFV3 DYNLL1 H1-5 TMX2 DNMBP RPL23A SSR4 TRIM59 ATP5ME EPHX1 S100A13 TPCN1 BRI3BP NDUFA10 BET1L PGAP2 SNX1 PDCD10 SH3GLB1 KGD4 EIF5A SLC2A1 STXBP5 PLXNA1 CISD1 MRPS25 BAG2 MRPL48 IDH3B ENTPD6 TOR1A MYL6 RAP2A PLK1 DDAH1 LAMTOR5 IGF2R PIP4K2B ITGB4 SPECC1 BLMH HS2ST1 RAB33B SEPTIN10 ABHD6 MRPL9 APEH RHOB LMO7 ARL3 RAB4B TAOK1 ANTXR2 PPA1 ANKLE2 GLG1 PIP4K2C TEX264 TIMP2 DNASE2 CARS1 ATAD3B AUP1 AK4 OSBP PTDSS2 STXBP2 RPS5 CDCP1 AP1S1 NDFIP1 SEC11A TPM3 UQCRB LAMC1 VAMP5 MYH10 SLC25A12 HLA-B CAP1 PODXL ANXA5 POMGNT1 STX5 LAMP2 LAMA5 CHMP1A CDC42BPB ATP5MG CD81 GSN YWHAB ACLY MRPL19 MANEA RRAGC PGAM1 OCIAD2 P2RX4 TIMM13 HERC4 PPIF TOR1AIP1 FDFT1 NAXE SEC14L2 UBTD1 BAIAP2L1 TLN1 USP5 LGALS3BP USE1 CTBS NSDHL PRSS23 POFUT1 SLC25A10 MRPS27 HMGA1 CLDND1 CDC42 EHD1 TUBB4B SGSH CEMIP2 GLOD4 CS PTPRS RPL18 HNRNPCL1 SEPTIN9 VWA1 SERPINH1 ATP9B ILF2 DNER CLPX RAB11A PPME1 MDH2 CTSA DLD VDAC1 AK2 IPO5 SLC33A1 LAMB1 SLC25A22 H6PD DHCR7 EXT2 ATP2B2 SEC22B PALM2AKAP2 AP2A1 FERMT2 CYB5R3 CD44 PDLIM7 UFL1 PON2 VAMP2 ATP6V1D ADAM17 UXS1 SERPINC1 SSR3 VPS29 EPB41L2 VAMP7 TGM2 ITPR1 TMEM115 GOT2 STK10 PRDX5 GOLGA4 GPRIN1 ARSB NDUFC2 FADS2 MANF ALDH9A1 DTNB EIF4A2 GINM1 LMAN2L ITGA5 LAMTOR1 GRHPR HSDL2 MYOF PMPCA IDS CASK HSPA1A SDF2L1 NT5E RAB12 MAP1LC3B2 CRYZ MRPL14 VTI1B LRPPRC SUPV3L1 TFG MRPL30 STIM2 ALDH3A2 SEC11C PEA15 ATP6AP1 IFI35 HMOX2 TFRC TOR4A DHCR24 HMGN2 MTM1 BMPR1A CNPY2 RPS9 GSTK1 VASN CCT7 IARS2 EMC3 RPL22 PI4K2A RPS16 UBE2V1 NMI SLC46A3 FASN CSDE1 CAV2 SCPEP1 UBE2J2 NAPA MTDH DHX9 NDUFA3 UBE2L3 ACP2 TOM1L1 CUL1 GSTP1 SEMA4C MRPL53 H4C1 VPS35 P3H1 NOMO3 STT3A SCFD2 ZMPSTE24 LIMS1 RPL39 GPX8 MACF1 DDX6 IKBIP GOT1 MET ALCAM HSPA5 KPNB1 TMEM214 GNAS PLEKHB2 FARP1 CDH3 PSMB3 MRPL17 DSG2 SPAG1 APOB PIN4 WDFY1 ALPP PALS1 ABCC10 SPCS2 COL5A2 TMEM63B MRPS26 EIF3K NID1 HEXB SNAPIN UQCC6 AP1M1 FKBP2 QSOX1 VAPA NHERF2 MMP14 F11R ANPEP NSFL1C SPTLC1 CLCC1 HSPA8 MGAT4B DRG1 BLVRA MYO1E C6orf120 ITFG1 PLD3 UFSP2 PDIA5 ATP11A ADK CDV3 EPN1 CYC1 ME2 STXBP1 EXOC8 PABPC1 OLA1 HADHA CLPB RPL32 RAB10 OSBPL1A BORCS5 HARS1 TMEM192 ITGA3 ZFYVE16 POGLUT3 KRT1 SQOR TFAM COMMD7 STAT3 SLC12A7 ITGB5 SMPDL3A MRPL11 POGLUT1 PIK3R4 CCZ1B GOLIM4 CES1 ABCG2 ITGAV CDC37 PTPRF NCSTN DYNC1I2 ZYX CBR1 AHSA1 STX17 CACYBP SARS2 ATP6V0A1 RDH13 EXOC4 EDF1 RDH11 ATP6V1E1 PEX19 TBCB AXL OGDH IDE CLIC1 AARS1 EXT1 KIF16B WASHC2A CTNNA1 ACAA2 TGFB1 ENAH HSPA9 TMEM109 GLT8D1 CAPG RAB13 RPS3A UBQLN2 RAB3B NDUFAF4 POFUT2 MOGS EIF2S2 GPD2 UBE2N MPZL1 TMEM97 HMOX1 TMEM68 MAN2B1 USP8 BNIP3 ABI1 CSRP1 ALDH2 ROCK1 PRCP SLC35B3 GPR107 SLC26A11 PAM16 TP53I11 GFPT1 TRIM47 PDXDC1 TMED4 PARVA GOSR1 BROX EFHD1 USP12 SERPINE1 PLAU ATP6V0A2 S100A11 CPM EIF3G IFNGR1 RAB5B EFCAB14 EIF3A EIF2S3 FKBP10 WASHC1 PXN GNA12 YWHAE PYCR2 RPL21 HSD17B10 DLST HNRNPAB TM9SF4 SWAP70 NCKAP1 RPL18A LRPAP1 ABR NCEH1 SKP1 CAPN2 EVPL EEF1D ANGPTL4 SLC4A2 EDEM3 S100A16 PHLDA2 DNAJA2 PPP1R12A PFKP TMED10 SLC25A6 CTNNB1 LMBRD2 RPL37A MRPL44 RARS1 VCL HIBCH STAMBP RPL27A GANAB BAG3 TXNL1 CAVIN3 DIAPH1 SOD2 EGFR SRP68 RXYLT1 SGTA IL4R RAB31 MICAL1 TWF1 NEU1 RPL10 C1GALT1 H3C1 SEC22A RHOA PIP4P1 AFDN LGALS3 TFB2M ABCF1 DIABLO SSBP1 NOTCH2 ITGA6 NDUFB3 SNX16 ECH1 VAMP8 IDH2 KIRREL1 FASTKD4 CTPS1 MINPP1 RMDN1 RPL6 PEX11B FBL SYVN1 TM9SF1 YARS2 GPI RAB27A SVIL TSPAN3 ELOB FKBP15 BSG RAP1B RPL9 TBC1D10B GALNT2 DECR1 ANXA1 NPEPPS IMPDH2 GALNT6 ITPA PEBP1 CHORDC1 SH3BP4 RAB5A SLC25A20 FMNL3 ARL15 PSMC4 MYH14 COMT CAPZA1 GGCX APMAP LAPTM4A PCMT1 DPY19L1 H2BC12 TJP2 LACTB COMMD4 ERO1A ACTR1A BICD2 COPG1 PTRHD1 GGH KEAP1 TMEM63A RPLP0 EHBP1L1 PKN2 FLNB UQCC2 RAB11B LIN7C ACTR2 MAP1B SCAMP1 SCAMP4 REPS1 CALM1 WASHC4 CAST SLC25A5 MRPS30 TSPAN15 RPS27 SUCLA2 PLBD1 CLDN4 STK24 STX10 ADM SLC39A9 PARP14 OSBPL10 YARS1 YKT6 RCN2 CCPG1 THY1 B3GNT7 POR SLC9D1 INF2 ALDH1B1 ECI2 BMPR2 CRTAP NUDT5 DBI NIPA1 LTA4H TXNRD1 WDR1 FAT1 VTA1 FARSB CORO1B MRPS28 RTN4 FADS1 PGD PNP ERBIN PSMD10 COL1A1 GALNT4 RNF13 PARP1 MTHFD1L TPM4 HMGB2 TCIRG1 NSF TOMM70 PPM1L RAB29 TMPO TMEM44 MRC2 TM9SF3 PCYOX1 VPS28 STARD3 MYO1C HEATR5B DNAJC16 FECH LAMTOR3 RPL23 RENBP SPR HERC2 TSPAN13 CACNA2D1 KIAA2013 CPT2 TMBIM1 RPL11 PTP4A2 MLEC UGGT1 ARL8B B2M ILK HRAS EEF2 CPD FLNA COPB1 EXOC6B MAN1B1 HADHB VRK2 VPS39 GNS MSRB3 VIM RETSAT PARK7 ESD MCCC2 RPL19 ERLEC1 JAK1 ARL4C GFM1 MPRIP ACAT2 PARVB ATP2B1 UBE2I ACAT1 NDUFA5 UQCC1 SCARB2 NAT14 RPN1 MORF4L2 GXYLT1 DNASE1L3 RPL28 RPL13A F3 GIPC1 NFU1 RPS8 TIMM50 PLCB3 RMC1 AAK1 RAP1A GM2A RHPN2 TMEM43 MTHFD2 AGR2 CD99 EMP3 ABI2 FBLN1 SEMA3A GNPTAB PSMA2 SLC38A1 TLN2 RPL36 LIMA1 H2AC11 RPL4 S100A7 TM9SF2 LPP TMBIM6 FTH1 SLC31A1 RPLP2 PGM1 SDF4 ARF6 MRPL41 LAMTOR2 TAOK3 BANF1 PTK7 BTN2A1 EI24 HSP90AA1 GNA13 TJP1 DIPK2A SLC75A1 MRPS31 SEPTIN11 PA2G4 ABCD1 TMED5 MAP2K2 NDUFS8 GJA1 PDCD5 HSPG2 DNAJA3 MBOAT2 KIAA0319L CNNM3 PIGK SPPL2A HACD2 COPZ1 FNDC3A ACO2 THBS1 GDAP1 IMPA1 H2BC11 SCP2 NME2 SLC38A10 CAPZA2 SET TGFBR1 MCFD2 FUCA1 LPCAT1 CCT8 C1GALT1C1 SLC38A2 TSFM CLIC4 AIP CAPN1 PRKAR1B KIAA1671 CHMP6 GLRX3 EIF1B CD320 SPTLC2 PSME1 MAN2A2 ECI1 SLC5A3 AGPS RPS4X FLOT2 TMEM33 CNDP2 PTPN11 RP2 SELENOS STX12 ASNS MTERF3 CMPK1 ITGA2 GSTO1 CYFIP1 TRIM13 ITGA1 PRKACB MRPL58 SUMO3 FAM177A1 SLC3A2 HSPB1 PRDX1 COMMD1 RPL27 PSMD12 VPS26B SLC35B2 SERINC3 NPTN CALR DNAJA1 CCDC90B SYTL2 KDELR3 PLS1 P4HB PPL PGK1 OTUB1 MSN ABHD14B RHOT2 TIMM9 HSPA4 JUP SLC25A24 ADCY9 CTTN SDHA ATP5F1B GRSF1 PTCD3 CAPNS1 ALDH7A1 MRPL43 ANXA11 RSU1 SLC30A5 RAB21 PAICS TRAM1 PATJ GPR39 EMC4 PRDX2 CKAP5 RPL15 EHD4 CAMK2D EZR NDUFA9 DPP3 ARMC10 TTYH3 TMEM181 RPL12 MANBA SUSD5 SLC16A3 AGK CHID1 RPS21 VAT1 ELOVL5 MISP ENDOD1 PSMA7 EXOC1 XPR1 EEF1A1 CARS2 RAB14 GPRC5C CCDC93 TIMM23 F2R LRRC8D DAP3 APOE ARPC5 SELENOF RAC1 TMCO1 SCAMP3 CCT6A ACTN1 PTPRA TAX1BP1 USP33 LEMD2 HSP90B1 TAP1 JAGN1 FNDC3B RAB7A LUZP1 PHGDH SLC12A2 DDR1 ZDHHC17 STAM2 ALG8 LMNA NDUFB10 PTTG1IP GLO1 IVD CAPN5 SLC6A8 TMEM165 PRKAA1 PPP1CB LDLR ALDH18A1 TMEM132A GOLPH3 FUT8 DCUN1D3 PAFAH1B1 CDK1 TOP2A MICALL2 SLC7A11 CTSC CFL2 TRIM4 FAF2 STUB1 LIFR PPT1 TRAP1 ACTR3 ACOT13 BCL2L12 CTSB ATP6V1B2 MRPS7 CHCHD3 BCKDK RPL24 MAP4 MRPL22 ITPR2 MIA2 HIGD2A CCT2 SH3BGRL3 RPS18 PRDX4 PSMA6 CNNM4 RTN3 SEMA4B OSBPL11 AP1B1 UBXN4 SND1 IQGAP1 EMC7 PGRMC1 ACADSB OSTM1 RALB SERPINB6 PFDN2 PSMD8 PLOD2 OXA1L STX6 RRAS NHLRC3 VTN MTHFD1 SLC16A7 IL6ST G6PD RNH1 RAB3A AP2A2 DEGS1 HSPD1 ITM2C LMBRD1 BZW1 FAM234B PPIA CLINT1 TMTC3 PICALM C6orf47 COL2A1 PIGU VPS37B ADGRG1 PLOD1 PSAT1 PDLIM1 PLXNB2 CRELD2 ZDHHC20 STXBP3 PITRM1 ABCC2 CNOT12 COMMD9 SMIM20 ADGRL2 TMOD3 PDAP1 ADPGK LMAN1 HPSE EIF3C FTL SLC36A1 RRAS2 MGME1 MTCH2 ECE1 DNAJC8 FUS CDH2 PLD1 ERLIN1 DNAJB14 HSD17B7 ATP1B3 ERBB2 CHMP2A MRPL38 AKAP12 GLS MRPL46 ABCF2 HLA-E STX3 XRCC6 GBA1 CD46 PREB NBAS CACHD1 VPS4A ATP6V1F HNRNPD MGRN1 ZDHHC5 CSTA SLC39A10 MTERF4 SLCO3A1 HLA-C STX4 PLXND1 SDC1 KPNA1 PBXIP1 TOR1B IER3IP1 MDH1 SYPL1 ATP6V1A

Column: NIHMS566180-supplement-Supp_Table4.xlsx-Supp_Table_4A_-_MCF7_EX_1-Unnamed_59; NIHMS566180-supplement-Supp_Table4.xlsx-Supp_Table_4B_-_MCF7_EX_2-Unnamed_58
Caption: Single-label (heavy Lys) profiling of the autophagosomal fraction from PANC1 after **4**
Genes (723): RASSF2 SERPINB5 FAM184A YWHAE STX8 SARNP EPPK1 COPS8 STIM2 ZWINT CYRIB SH3GLB2 EIF3A SH3GLB1 BSDC1 EDARADD RPA3 DSC1 SLC27A4 KRT79 NSMAF COPB2 MYO1A NSUN4 ZNF24 KBTBD8 NFATC4 SMCR8 BLOC1S5 PGM1 TBCA GAN C9 ATP5MF CBX3 NUP155 WARS1 XPNPEP3 GEMIN4 GTF3C3 TJP1 MRPS33 RAB7A NMT2 RIF1 VPS33A C17orf75 ATG16L1 USP11 TEFM FUNDC1 DHCR7 PTOV1 THTPA VPS13D TPR HM13 NCLN USP14 AFG2A COX15 DSC3 DCTN1 LRRC59 FNTA ATG12 PXDC1 COPS4 CRKL USP7 LGALS7 RABGAP1L CDC37 PSMB2 ZNRD2 BLVRA QSOX2 DBP PRKAG1 KRT73 MYH1 CAMKK2 MAGED2 STK3 MTX2 YLPM1 TBL2 CTNND1 WDR45 DDOST PLK1 F7 CSNK1D DTNA SEC22B RAB3GAP1 KRT27 CRYBG3 DHFR CHEK1 GSPT1 ATG16L2 KIF23 HK2 DOCK1 APOD WDTC1 GYS2 WRNIP1 SHMT2 STX12 LASP1 PRMT7 TANK MYL11 UNC45A CLPB EIF3F EPB41L2 MTA2 ARG1 STRADA RB1CC1 TBC1D7 CHORDC1 PGK1 TRAF2 RPA2 KRT35 SND1 TGFB1I1 PI4KB NAPG HTRA2 VTI1B MAP1LC3A GYS1 PA2G4 SH3PXD2A LAT PKP4 BANF1 NMNAT1 ULK3 RARS2 NUDC ATG3 SCRN1 SMC2 WIPI1 AIMP2 GYG1 TMEM160 ASNS KBTBD6 EML4 PSMC2 CRBN ELOB LAP3 HERC5 RANBP6 STX6 FYCO1 ATG13 ENO3 TRPT1 MAP1B GPRASP2 DNAJC9 ARNT GSTM3 STX5 FHL1 AP3D1 RANGAP1 ANP32E UBA5 TARS3 STX7 PSMC1 CLN6 RDH11 CBS DDT FKBP5 VDAC1 VPS18 PRKCI GABARAP SAMM50 ATP2A3 PDS5A APBB1 VPS26A FKBP3 PSMA2 DDB1 SAE1 CALML5 VPS41 ELAC2 KRT31 NEFM AP1M1 CRNN WIPI2 VDAC2 VAT1 HK1 ECH1 DYNLL1 KEAP1 RMC1 SLC7A5 WDR36 PRKCZ NEK9 TWNK EIF3C TKT FARSB PARS2 PSMD2 MAPK14 TXNRD1 HSPBP1 PSMD1 OBSL1 TMEM263 ESYT2 RAB15 SLC25A11 PFKM SSRP1 MRPL38 GCDH ATG7 LTA4H ATG14 RAD23B MARK2 LLGL1 NIPSNAP1 TRAM1 IPO5 ECHDC1 IRAK1 LARS1 ATG4B KBTBD7 PDCD5 PLPP6 MYH2 PEBP1 RAB3GAP2 PHB1 DIABLO FBXO28 TFCP2 MAP1A ERC1 PHB2 GDI1 ATG10 RRBP1 DPH6 XIAP PIK3C2A TJP2 DET1 MME POLRMT PMPCB PDCD6IP BAG5 GLUD1 RAB33B SRP68 EIF4H RAB11B PRMT6 PTRH2 TRAPPC12 SF3A1 FMR1 MLST8 GPC6 DNA2 CYC1 COPG2 RPL35 NAA15 TBCE NRP1 GDI2 NASP RTL6 PALS1 RUSF1 PSMB3 GGH STK11 DZIP3 MLF2 CAT SEC61B FSCN1 TEDC1 MON1B RUBCNL PPP1R3D PRKAB2 GSTM2 CALM1 HELLS CACYBP PKP1 PIK3R4 VTI1A SAV1 TBCB FLNC NSF GRHPR CDC45 RASSF4 TRUB1 FLCN HSD17B12 MTDH HADHA SERPINB6 PRPS2 TBK1 EIF5 TALDO1 S100A8 TEX10 PRKDC NARS1 CAPNS1 SEC61A2 SMN1 DYNLL2 ANXA4 CEP78 HAT1 VAMP4 TARS2 CEBPB CCDC124 NDUFA5 PIK3CG BIRC2 UVRAG VPS28 WDR41 VARS1 CLTA TARS1 MTERF4 NOMO1 VIRMA AURKB GSTO1 MTOR IQGAP2 TELO2 DDX19B STT3A EMILIN3 ULK2 CAMK2D ANXA5 PEX3 SNAPC4 MCMBP ADGRL2 BRCC3 UTRN TFB2M NDUFS7 TRAPPC8 GOLGA3 PRSS3 CEP170B GGCX FNBP1 TSC1 AUP1 LRRC15 PRKAR1A LIMA1 RHBDD2 NCOA5 HIF1A DCAF11 CUL2 SLC25A10 EMD MYH7 DDX46 TMED10 STIM1 GFPT1 SUPT16H QNG1 TTC27 SLC25A1 RASSF1 EIF5B USO1 DCAF16 TRABD GOSR1 IDH1 DEK RPN2 PRKAG2 NOP16 PI4K2A TMLHE HSBP1 BECN1 MTPAP MYCBP2 ESD PFDN5 IQGAP1 CPVL PAK4 SRM NET1 ARIH1 SFXN4 SLC7A1 CNKSR1 COPE LAGE3 SF3A3 GLG1 MAP4 NIPSNAP2 EIF1AY MYO9B TTLL12 RUBCN NBR1 ENY2 ARF1 DFFA MAP1LC3C MAP3K15 GSS AP2A1 PLEC WDR1 BIRC3 GTF3C1 NUP205 HIF1AN NEDD4 TECPR2 WASHC3 SARS2 EIF4B OTUB1 GCN1 NUP37 SNAP29 AAR2 DDIT3 GBF1 SGF29 GFM1 COQ5 KRT28 NDUFS2 DNAAF4 ATP6V1H BANP FANCI STK4 FXR2 MICU2 STOML2 PNKD COX16 CNDP2 CEPT1 EPDR1 SIX4 BTBD8 ANXA1 FLNA SPC25 GABARAPL1 RICTOR STK11IP FOXO3 TMEM165 AGAP3 DCAF5 SEH1L EIF3M NANS GSK3B PTDSS1 NCOA7 CAND1 RASSF5 GRM6 KRT36 RASSF3 LONP1 SORD NR2F1 HADHB SNAPC1 SQSTM1 STX10 PSMD9 VAMP7 RPL36AL DIMT1 ELOC HADH FUCA2 GFPT2 TP53BP2 CUL3 NUDCD3 NCAPG2 MAP1S CPNE1 MCM2 TBC1D9B CLIC1 CLN3 OSBPL8 QTRT2 PDIA3 CAB39 CAB39L G3BP1 MICU1 DSTN BCR RAD54L2 ATG2B ATP2B1 WAC CA8 SBDS SLIRP FEN1 PTPRA CPNE7 UFC1 GPC4 UBP1 IDH2 SNAP23 MRPL45 ARMC6 PFKL XRCC4 DARS2 ATG4C CALR DCUN1D1 SPTLC1 TMPO RPA1 CBR1 PRKAB1 NAPA YME1L1 SUCLG1 ETFA PPIP5K1 BAIAP2L1 DNAJB4 TOR1AIP2 MAST3 DDA1 MAP3K6 TMX1 DDB2 SNAPC3 TBC1D2B TBC1D15 NPEPPS XPO5 TMEM41B FNIP1 SAFB2 UFM1 FOXK1 HDHD5 YWHAH RAP1B INA SFXN1 NRBF2 KIF5B PSMD10 SCRIB TRAPPC5 ATIC LRRC41 PRKAA1 PBDC1 NCAPG CLPTM1L ERP44 TTK USP10 FKBP4 RBFA ECPAS DNAJB12 ASPH MYH4 SCOC NDRG1 NUP133 PCK2 PRKAA2 ULK1 CTTN STBD1 ATG9B RBMX DCAF17 MON1A VAMP3 CCAR1 RAB24 BTF3 YWHAB PYGB KRT4 ATG5 MYO6 DIP2B PDPK1 COPG1 MAPRE2 MYO1B ATP8A1 PIK3C3 RBM26 ARPC2 SORT1 PSPC1 TSR2 SLC4A7 SRPRB DCAF1 GPAT3 GCAT CAPZA1 NAMPT AIMP1 COPS2 SCFD1 GOT2 EIF4G2 GPHRA KRT85 CEP170 H2AC12 NMT1 SIGMAR1 TPM3 MLLT11 EDC3 PTPN14 PDIA4 KRT33B ECHS1 ENPP1 COL18A1 CKAP4 WBP2 SEC24B DDX20 HFE RABGAP1 CLINT1 SAFB EIF3B CDS2 HSPA14 RCCD1 IMMT RAB1A PGAM2 MTM1 MED4 VPS4A WDR62 SLC1A3 GNE SLC25A22 FKBP1A GABARAPL2 NEK7 MICOS13 XPOT TRIM33 DDX39A LMNA TCEAL2 IDH3A DIAPH1 FAM162A MAP3K5 DNAJB1 KRT82 ATG101
